Source: Rummagene, which extracts columns of genes from supplementary tables. Genes are given as human symbols even where the study used another organism, and not in the table's order.

Genes (11): CFH, EFEMP1, FGF14, MAP10, MAPK8IP3, MPZL1, PAXIP1, RSF1, SALL1, SETD1B, TMEM127
Column: 41408_2020_Article_309.nxml--Gene
Caption: The collected study group of 57 CLPD-NK patients (Supplementary Table **2**)  Validated somatic variants in CLPD-NK patientsFGF14MAPK8IP3RPS6KA1*PIK3R1*TAOK2*TNFRSF1A*TMEM127DDX3×TET2*RXRG*CFHMPZL1EFEMP1SALL1RSF1SETD1BMAP10PAXIP1

Paper: PMC7176632
